Paper: PMC11636880
Source: Rummagene, which extracts columns of genes from supplementary tables. Genes are given as human symbols even where the study used another organism, and not in the table's order.

Column: 41408_2024_1041_MOESM5_ESM.pdf-0-Description
Genes (61): JCHAIN, CCL17, CPLX1, SLC9A9, SPNS3, ZNF77, ATP9A, XIRP1, SCML1, MND1, ATP23, KIFC1, H2AC8, CHST2, SH3RF1, ACOT4, CEBPA, ANLN, PLXNB2, POU4F1, NUSAP1, SDC4, IQGAP3, CDC42EP4, FOSL2, GNB3, MT2A, ARHGEF25, TRIB1, E2F7, FAM50B, VEGFA, SLC7A5, E2F8, CDC45, ARRDC4, WNT5B, TIMM22, H2BC7, NEIL3, H2AC19, SOCS3, MYBL2, IGSF3, SYNGR3, ZNF618, VDR, DUSP4, PDGFD, SPR, PROSER2, WNT11, MSL3B, LEF1, DRD2, PKMYT1, SLC16A9, H1-3, EPHB1, LSM2, DNMT3B

Column: 41408_2024_1041_MOESM5_ESM.pdf-0-Description_1
Genes (17): IL24, PGLYRP1, ROPN1, FOXE1, TACR1, ABLIM2, HIPK4, ACSM3, ACSM1, ARSJ, MCF2, FAM246C, EPHB6, ARL13A, CYP2A6, GLYATL1B, ADAMTS18

Column: 41408_2024_1041_MOESM5_ESM.pdf-1-INA
Genes (68): MCCC2, PALD1, CTNNAL1, RBM11, IFFO2, NECTIN1, CADM1, H2AC13, TNF, GPI, HLA-DQB1, RPP21, H2AC11, KCNN3, H1-4, CXCL8, SERP2, OXCT2, SMIM1, H2AC20, RNF208, MYOM2, SLC30A1, CD27, GNG2, DLX4, DEPP1, HSPA1L, H1-2, KLF4, PRR3, IL1B, CFAP276, EBF4, CDR2L, H2BC11, TNFRSF11A, H4C4, ZBTB9, H2BC17, FOSL1, FRMD6, LGALS3, P4HA2, SMIM24, TAGLN3, MT1X, TCEAL9, CDCA2, PTGER1, H2AC7, SEMA4A, TNFRSF17, H2AC12, KCNQ1, FGF2, SPSB1, NPW, ULBP1, ELL2, H2AC15, PRSS36, MTARC2, H2AC16, NAV2, GTF2H4, SRGN, KIF7

Column: 41408_2024_1041_MOESM5_ESM.pdf-2-H2BC4
Genes (40): LTBP1, NINJ1, EGFLAM, RASSF6, CACYBP, SLC5A3, DDAH2, CMTM8, KHDRBS3, H4C2, PIERCE2, RELL1, SMAD7, MT1F, HSPA1B, MYL2, OR2T2, OR5B21, PINX1, PPT2, SEMA3G, SMKR1, HSPA1A, DLL1, MRPL18, FAM156B, STIP1, ATRNL1, COL5A1, ETS2, FCGR1A, HSPD1, LMNA, KCNIP4, SPAG17, HEY1, SLC43A1, MTTP, WNT10A, DNAJA4

Column: 41408_2024_1041_MOESM6_ESM.pdf-0-Gene_Symbol
Genes (61): CD27, AZIN1, ATP1B3, CALM1, ABHD3, ABCG1, ABCA1, ATF5, ANLN, ABI1, ACSL3, BCL2L11, ASF1B, CCDC110, ARRDC4, ATF3, CCDC106, CD101, CCNE1, CDC20, CAB39L, B3GNT7, CBX4, ABI3, CAMK4, ATP9A, CACYBP, ACP3, ACSL1, BTG3, ADGRG5, BRI3BP, CADM1, ALG2, CD81, ACY3, ANKRD13A, CDC42EP4, ANKRD28, ADAM8, AHSA1, CCDC6, CALU, BCL2L2-PABPN1, ARHGEF11, ARG2, CCT2, BAK1, BCL3, C12orf75, ASPM, ARIH1, BAG3, ATP1A1, CCDC117, ARHGAP29, BBC3, BUB1, ARRDC3, CCNYL1, CCT3

Column: 41408_2024_1041_MOESM6_ESM.pdf-0-Gene_Symbol_1
Genes (58): DDTL, CHRM5, CLTCL1, CXCR3, ATP6V0D2, EMILIN1, ARR3, ANXA1, CSF1, CLEC16A, EPHB6, CARNS1, DNMT3A, CCR1, ALX3, DUSP22, CIPC, CISH, CLEC18A, CCR2, ERP27, FAM111B, FAM246C, CRIM1, C1orf216, C11orf21, ACSM3, ADGRL1, CDHR2, DPEP2, ALMS1, ATP8B4, ADGRG3, BTBD3, ARAP3, ABHD16B, BACE1, BOK, ARRDC2, ARRB2, CPNE1, CD2, DNAAF9, CD7, APBB1, CST7, CAMK1D, EEF2KMT, APLF, AVPR2, CBR3, EFCAB8, CDHR5, FAM171A1, FAAH, DUS4L-BCAP29, DOCK11, AGPAT1

Column: 41408_2024_1041_MOESM6_ESM.pdf-1-CDC45
Genes (64): CDCA8, CHDH, CDCA7L, CDT1, DNAJB1, DLG5, DBF4, CHST2, CREM, E2F1, EFNA5, DLX4, CKS2, DUSP2, DUSP5, CDKN3, DYRK4, DPYSL2, CDCA2, CFAP20, DNAJB6, DSCC1, CSRP1, CRYBB1, DNMT3B, E2F8, DHCR7, DNAJA1, CTPS2, DNAJB4, DBI, CHST10, CDKN2C, CYP51A1, DEPDC1, CDCA5, DLGAP5, CTSO, CXCL8, CENPF, CHORDC1, COPS8, CRHBP, DEGS1, DUSP4, CRY2, CPN2, CENPE, CTH, DSTN, DUSP10, CLGN, CDK1, CEMIP2, CRYBA4, DEDD2, DEGS2, E2F7, CITED2, CDCA7, CR2, DHFR, CSRNP1, DNAJA4

Column: 41408_2024_1041_MOESM6_ESM.pdf-1-FAM53B
Genes (62): MSS51, FLI1, GRK4, GNA15, METTL4, IGFBP4, GPR15, GPC1, IL2RB, GNB1L, FCGR3A, LIF, LBX2, MAF, FASLG, LRFN1, MAP4, IQCK, GIMAP6, KDM8, MICB, GRIN2C, GZMB, FGR, GIMAP5, KLHL13, LPAR6, GATA3, KCNJ1, FOXI1, KIF21B, FIZ1, GPRIN1, FCGR2C, LYG1, HCK, MED16, FHL3, MUC20, MCPH1, FCMR, MLC1, IKBKB, KIR2DS2, MAVS, METTL3, FBXL19, KCNJ11, GNLY, KRT86, LCP2, FGFBP2, FUT7, MUC12, IL20RB, GGPS1, MBD3, METTL18, METTL8, HAVCR1, MSL1, MCF2

Column: 41408_2024_1041_MOESM6_ESM.pdf-2-EGR2
Genes (65): FAM76A, FKBP4, FBXO33, GNG2, FBXO30, H2AC11, ELL2, FSTL3, FAS, EIF1AX, H1-2, GCH1, GADD45A, GCAT, GNGT2, FHOD3, ENC1, FZD3, FBXO34, FGF2, EHD1, GTSE1, ETS2, GNB3, FAM222A, GLRX, FOSL2, FNBP1, H1-3, FABP5, GLS, EIF4H, EIF5A2, EVC2, G3BP2, FAM50B, FKBP14, GFOD1, GARS1, FOSL1, FBXO43, GZF1, FYTTD1, H1-5, FBXL14, F13A1, FXR1, ETF1, FBXW7, FAM8A1, EIF1AD, GEM, GAPDH, FZD6, FANCA, ENOSF1, FGD4, EXT1, H1-10, GRHL1, FST, EZH2, FGD6, EPHB1, H1-4

Column: 41408_2024_1041_MOESM6_ESM.pdf-2-MYO18B
Genes (62): SLC6A16, SYT2, NACC2, STK38, SGO1, SRBD1, PTPRO, SKOR1, PLEKHA1, RIPOR2, RHOC, NIBAN2, SGF29, TADA2A, NEK11, NPHP4, RNF146, ST3GAL1, RNF5, RCSD1, RCAN1, NCOA6, PITPNM3, NUDT3, PRUNE2, PRKCQ, RYR2, SLA, PCDH12, SLC27A2, POLN, SIGLEC7, SLC66A1, TANGO2, RIN3, PPFIA4, RAP1GAP2, TASOR, PRF1, PGBD2, TAF4, NKG7, RPAP1, PSMB8, SCARF2, PHF23, SPRY2, NUDCD1, RUSC2, STON1, PTGER2, POLR3E, NEO1, RNF32, NRROS, SRC, OSBPL5, RESF1, SH2D2A, NCAM1, SLAMF8, SUSD2

Column: 41408_2024_1041_MOESM6_ESM.pdf-3-H2AC13
Genes (61): IER5, HSPH1, H2BC12, H2AC8, H3C1, HSPA6, H2BC14, ICAM5, HSP90AB1, H2AC14, HSPA8, IFRD1, H2BC9, H3C2, H2AC17, ICAM1, ID2, HMGB3, H2BC15, HSPA5, HSPA1B, H2BC8, H3C4, IGSF3, HSPA1A, H2BC11, H2BC17, H2AJ, HMGB2, H2AC20, H3C12, H3C10, H3-7, HSPB1, H2AC16, H2AC7, H4C3, HSP90AA1, H2BC13, HSPD1, HMGCS1, H2AC21, H2BC7, IFIT2, H2BC10, ILDR2, H4C5, HSPA9, H2BC5, H2BC21, H2BC4, HMCES, INA, HSPE1, IFFO2, HMGA1, H3C3, H2AC6, H2BC18, H3C13, HSPA1L

Column: 41408_2024_1041_MOESM6_ESM.pdf-3-TBC1D10B
Genes (20): ZNF768, WBP1L, ZNF747, TTC33, ZNF445, TRAPPC12, TTC31, TECPR2, TRIM3, TMLHE, TRIM56, TBX19, ZBTB7B, UCP3, ZNF169, ZNF316, UBQLN4, WSCD1, ZNF75D, UNC5CL

Column: 41408_2024_1041_MOESM6_ESM.pdf-4-INSIG1
Genes (63): LONRF1, MBNL2, KIF7, MBD4, MAST4, MAP1LC3B, LAMP3, MCL1, KPNA2, MATCAP2, ISL2, KIF14, KBTBD6, LDLRAD4, ITGB4, KIF23, KANK2, LDHA, LAP3, KLF10, LCK, ISCA1, JPT1, MAFF, KIF18A, MED26, JMY, MCAM, IQGAP3, MAPK1IP1L, MAPRE2, LIMA1, LMO2, KCTD12, MEF2B, KIF4A, KDF1, LRRC8C, KIF11, KCNK12, KLF6, LMNB1, JOSD1, MAGEH1, MAP1LC3B2, LTBP1, MBIP, KIFC1, LEF1, KIF15, JMJD1C, MEIS2, MELTF, LGALS3, KIF18B, MBOAT7, MAT2A, MAP3K8, KLHL25, KLF5, MDM2, KLF4, LCP1

Column: 41408_2024_1041_MOESM6_ESM.pdf-5-MFSD2A
Genes (65): NR4A3, NREP, PARM1, NUSAP1, ODC1, NET1, OTULINL, MYLIP, PER2, NAALAD2, PDIA5, NDRG1, NRARP, MOB3A, PAK6, MREG, NRBF2, MT1X, PEX5, MT1F, MND1, NUDT4, OXCT2, PARD6G, N4BP1, NOD2, NR4A1, MT2A, MGAT3, OSR2, PEG10, NOCT, NUF2, NUDC, MT1H, OXSR1, PDIA6, NUDT4B, MYBL1, NOP58, NAB1, NECTIN1, NABP1, NKRF, MKNK2, PAQR3, NINJ1, NFKB1, NCAPG, NAMPT, MXD1, MRPL18, NUP58, MYBL2, MNS1, OTULIN, MLLT3, PBK, PCGF5, MIDN, MT1G, P4HA2, NXT2, MKI67, NKX3-1

Column: 41408_2024_1041_MOESM6_ESM.pdf-6-PFKFB3
Genes (65): PRDM2, RAB11FIP1, PLB1, RANBP2, PRDM1, PJVK, RRAD, RO60, PTGER4, POU4F1, PIM3, PIGA, PLEKHG7, PLEK, SAMSN1, RASSF5, RALA, PLK1, S100Z, PPM1N, RALGDS, PRKRA, POGLUT2, SEC61B, SDC4, RELT, RRP12, SARAF, RGS8, RPS27L, RHEB, RGS16, S1PR2, PMAIP1, SAPCD2, PTTG1, PIM1, RPGR, PSMD10, RNMT, PRXL2C, SEL1L3, RGCC, PRMT9, RASD1, PKMYT1, RAPGEF5, PRNP, PGK1, RRAS2, RASL11A, RIPK2, RFTN1, RND1, RGS9, RAB1A, PLEKHG2, PTP4A1, POLB, PIK3CG, PPDPF, PPP1CC, RBM14, PTEN, SAR1A

Column: 41408_2024_1041_MOESM6_ESM.pdf-7-SEPTIN6
Genes (63): SPART, SLC16A1, TICRR, SLBP, STIP1, SLC25A4, SPNS3, TCP1, ST7, SH3PXD2A, SPAG5, TCAF2, SHQ1, TENT4A, ST8SIA4, SLC12A7, TMEM131L, SPRED2, SPATA2, SLC30A1, SLC16A6, TFRC, SOD1, TAF9B, TNF, SOCS3, SQLE, TMEM108, SLC1A4, SH2B3, SRGN, TCEAL9, SPSB1, TCEAL8, SREBF1, STX11, TMC5, TK1, SLC20A1, SERPINB9, SYBU, SYAP1, STRAP, TMEM123, TMIGD2, SLC9A1, STAT4, SKA3, SLC7A5, SERTAD2, SLC5A3, SIAH2, SPR, TIPARP, TAF9, SGK1, SKA1, TESPA1, SETD7, SOX4, TEX9, STPG3, TEDC2

Column: 41408_2024_1041_MOESM6_ESM.pdf-8-TNFAIP3
Genes (58): TOP2A, ZWINT, TRERF1, TRA2A, ZFAND5, UFSP2, TUBA1C, UBQLN1, ZNF844, WNK2, UBE2A, VIM, TXNDC16, USPL1, UHRF1, VDR, TYMS, UBB, TNFRSF10B, TOP1, USP53, TNFRSF11A, TRIM69, ZNF385B, ULBP2, UBE2C, ZNF10, TUBGCP5, SKIC8, ZC3H12A, UBE2H, TNFSF9, ZFP36, USP36, TUBB, TPX2, TOB2, XBP1, TRAM2, ZNF215, TUBA4A, ULBP1, TNFRSF17, TRIM26, TSPYL4, ZFAT, VASN, TPST1, TUBB2A, USP2, UAP1, TP53BP2, ZFAND2A, TXNDC5, ZC3HAV1, UBC, VDAC2, ZCCHC24
